Source: Rummagene, which extracts columns of genes from supplementary tables. Genes are given as human symbols even where the study used another organism, and not in the table's order.

Genes (197): PADI2, TPM1, PKIA, UTY, PRSS56, MYOZ2, TNNI1, CCDC141, WSCD1, ACTA1, JPH2, SRL, TMEM38A, TNNC2, RYR3, STYXL2, NMRK2, NEB, AMPD1, KCNMB2, HOXA7, DES, FPR1, MYL4, CACNG1, LTK, NRK, STAC, MYL3, HOXA13, SHBG, ENO3, TXLNB, MYBPC1, CCL23, PI15, GPR183, NTN5, FBP2, LDB3, CCL2, KY, NEXN, PNMT, CKM, MTLN, TMSB4Y, TRIB1, AK1, ENPP6, KLHL31, HACD1, NRARP, C5AR1, CAV3, SRY, GNAL, TBL1Y, PLAAT3, C4orf54, ADPRHL1, MYH1, C5AR2, CASQ1, ITGB1BP2, MYOM1, UNC45B, TMEFF2, ACTC1, SMPX, TNNI2, CDH15, RTL1, ASB2, ASB4, ACTN3, KCNE5, SLN, ANK1, LRTM1, HOXA9, SMIM10, MYH3, STAC3, MYL5, CORO6, PDZRN4, KLHL41, MYOM3, MYOG, METTL21C, KDM5D, MB, MYO16, MYH7, TMEM182, KCNJ16, ATP2A1, DDN, NDNF, MYH7B, POPDC1, CSF2RA, TNNC1, VGLL2, ASB12, SPESP1, PLCD4, MYL11, IL10, SPTB, MCOLN3, PHKG1, TPM2, SLC2A4, C1QTNF3, PROB1, MYH2, GALNT8, USP9Y, MYOD1, NLGN4Y, RPL3L, CALML6, FGFR4, MYF5, MEF2C, TRIM54, RPS4Y1, MAP1LC3C, FITM1, KL, MSS51, PRDM8, AGMAT, PGAM2, TRDN, TCAP, HSPB7, P2RY14, ASPN, ARPP21, ZFY, PLAAT1, MYOT, MYL1, RALYL, C1orf167, CASQ2, PYGM, RYR1, EEF1A2, CKMT2, ACTN2, SYNPO2L, HCAR3, SLC16A4, RRAD, CACNA1S, MRPL23, EIF1AY, ARHGAP36, MYOZ1, GPER1, SGCA, GP2, NUAK2, CACNB1, LMOD2, RFX8, TNNT3, MYO18B, MLIP, ERFE, PAX8, NUP62CL, OTOF, FGF1, TMOD4, TMOD1, PGGHG, CA3, TM6SF1, MYLK2, TCF15, HOXC8, ADH1C, ZNF441, TTN, DDX3Y, TNNT1, CAMK2A, MYOM2, LRRC39, HOXA6, CYS1, SRPK3
Column: 42003_2025_8070_MOESM5_ESM.xlsx-3_2_Skin_46_XY_v_46_XX-Supplementary_data_3_2_Top_250_differentially_expressed_genes_skin_samples_46_XY_versus_46_XX; 42003_2025_8070_MOESM5_ESM.xlsx-3_2_Skin_46_XY_v_46_XX-Unnamed_1

Genes (133): FASTK, MC5R, LY6G5C, CSAD, UBE2D2, CASKIN1, COA8, ACOT2, DEXI, LTBP4, SRA1, CTSA, KDM6A, RNASEH2C, SYNE2, ROR1, SEPTIN10, CDSN, SLC20A1, HIPK1, SETD3, MGAT4B, FAM181B, HENMT1, KREMEN1, FKBP11, CSMD2, AP4S1, UGGT1, SUCLA2, TCHH, TCL1A, GPR142, BEND5, ILK, IFNAR2-IL10RB, WBP1, HOMER1, KRABD1, EVL, TRPA1, COL7A1, OPTN, SIGLEC5, KDM6B, MOGAT2, XRCC4, PTPRN2, DVL3, JDP2, NSD2, ZFX, SLC12A3, TBC1D4, CUEDC2, LZIC, TTC6, CDK11B, DDX3X, TAF1C, NAA38, TYW3, H1-4, FAM181A, SPRR2D, SLCO2A1, TAS2R31, LMNB2, AR, JPT2, PI3, C20orf204, PTGDR, ZNF446, HECTD3, CTAG2, SNRPD2, ENSA, KCTD10, REV1, IWS1, CRHBP, KRT35, OR3A1, SPG7, PARVA, PRSS2, SMAD2, GDPGP1, GPR21, SELENON, OTOP3, ADRB2, KATNBL1, C9orf43, AWAT1, SLC25A38, ACAD9, NPAS3, IRS2, TMC5, ZNF160, ABHD4, WDR45, NFIA, PHF3, PPP1R2B, MYO5C, IGF2R, MAPKAP1, ADGRA2, ZFHX3, GOLM1, RHOT1, ADM5, BBC3, SRP72, PNPLA5, UNC45A, PRSS1, FABP9, LMNTD1, AADACL3, C1orf216, FCHO2, GALNT18, MAGED4B, FBXO9, HMGXB3, ERV3-1, DYNLT4, PPM1M, CPN1
Column: 42003_2025_8070_MOESM5_ESM.xlsx-3_3_Skin_46_XX_v_46_XY-Supplementary_data_3_3_Top_250_differentially_expressed_genes_skin_samples_46_XX_versus_46_XY

Genes (132): C9orf43, OPTN, RHOT1, GOLM1, ZNF160, KDM6A, HOMER1, MC5R, MYO5C, ILK, FAM181A, WDR45, SYNE2, FBXO9, MOGAT2, CPN1, UGGT1, PTPRN2, JDP2, PTGDR, CTAG2, HMGXB3, CTSA, ACAD9, H1-4, MAGED4B, KRABD1, TCL1A, TTC6, DEXI, GPR142, AR, IWS1, TAF1C, LY6G5C, ADM5, ROR1, XRCC4, CUEDC2, PARVA, ENSA, HIPK1, NFIA, PI3, MAPKAP1, FAM181B, SRA1, CSMD2, ZFX, OTOP3, AWAT1, ERV3-1, GPR21, KATNBL1, SPG7, SEPTIN10, KDM6B, TBC1D4, KCTD10, FASTK, DDX3X, UNC45A, AADACL3, COL7A1, LMNB2, MGAT4B, FKBP11, COA8, LMNTD1, ABHD4, REV1, FCHO2, ZNF446, TAS2R31, ADGRA2, PHF3, CSAD, EVL, SLC12A3, PNPLA5, PPM1M, SPRR2D, ACOT2, SRP72, HECTD3, TCHH, TMC5, SLCO2A1, SLC20A1, KRT35, GDPGP1, UBE2D2, PRSS2, GALNT18, LTBP4, CRHBP, SMAD2, CDK11B, KREMEN1, C1orf216, SUCLA2, CDSN, LZIC, BEND5, SETD3, IRS2, TRPA1, SIGLEC5, SNRPD2, SLC25A38, AP4S1, BBC3, TYW3, IGF2R, ZFHX3, PPP1R2B, JPT2, OR3A1, SELENON, CASKIN1, PRSS1, WBP1, NAA38, DVL3, NSD2, RNASEH2C, ADRB2, C20orf204, FABP9, DYNLT4, HENMT1, NPAS3
Column: 42003_2025_8070_MOESM5_ESM.xlsx-3_3_Skin_46_XX_v_46_XY-Unnamed_1

Genes (150): S100A6, GNB1L, MYH15, TCF21, EIF1AY, CD99, CPXM2, P2RY12, TMSB4Y, C8A, CHRNE, THAP3, SLC2A9, GSTM5, ARL17B, POU2AF3, TK1, HGF, ROMO1, FST, INSYN2B, UTY, RPS4Y1, C8orf48, CFAP126, PDE6G, KRT15, TWIST1, SFRP4, OR51E2, PRG4, MSR1, KRT17, CD8B, PIMREG, POLR1D, RBP7, MGMT, SRY, NAA80, MRPS28, PCDHGA11, NLGN4Y, PF4V1, LRRC37A2, PWP2, BEST1, STOML3, PIERCE1, GPNMB, TMEM128, PTGES, AHSP, HBM, YPEL4, CTF1, GP6, USP9Y, WNT9A, TREH, PDCD2L, ESPNL, SLC7A3, TBL1Y, EEF1AKMT1, SCN4A, EDN1, S100A13, SLC16A11, EVA1C, ZNF671, TLX1, VTCN1, KRT19, CD151, CCDC152, NOXO1, BARX2, RHD, PEX39, KDM5D, P3H2, CFAP57, ASMTL, ACTG2, F5, CXCL1, PDSS1, C12orf57, C19orf38, FOXS1, HES1, EFNA3, CFAP210, TMEM200C, CLDN19, C6, GPAT2, NFE2, CD86, PSMB8, IRS2, MYL4, LDHA, C16orf89, AVPR1B, NUPR2, TRPC4, NINJ2, HMBS, CYC1, DDX3Y, NKX6-3, NR1D1, SNCG, ZFY, GATA1, NAALADL1, ITGB3, CHCHD6, OVOL2, STAP2, HMOX1, PTCHD3, SLC25A18, COL9A3, CLEC1B, WNT11, MRPL48, SELENOW, KRT4, STC2, BNIP1, BRME1, ZMYND10, AMACR, RHAG, MCOLN2, UROD, CSF2RA, FPR1, RNF181, PIH1D2, RAB38, MX2, DEGS2, SPESP1, CCZ1, VGLL1, ITM2A
Column: 42003_2025_8070_MOESM5_ESM.xlsx-3_4_Pancreas_46_XY_v_46_XX-Supplementary_data_3_4_Top_250_differentially_expressed_genes_pancreas_samples_46_XY_versus_46_XX

Genes (151): CD151, TBL1Y, CCZ1, TLX1, STOML3, NAA80, HMOX1, EEF1AKMT1, CPXM2, MRPS28, KRT19, S100A6, KRT4, ARL17B, KRT15, F5, GNB1L, S100A13, BNIP1, EFNA3, TMEM200C, TREH, CHCHD6, RBP7, TMEM128, MYL4, SFRP4, TWIST1, ESPNL, ASMTL, POU2AF3, GPNMB, SLC2A9, LRRC37A2, C6, MYH15, MRPL48, CD99, RAB38, PCDHGA11, ZNF671, P2RY12, HES1, PTCHD3, PIH1D2, SPESP1, CFAP126, EDN1, EIF1AY, RPS4Y1, PEX39, PIMREG, NFE2, AMACR, TRPC4, GATA1, PF4V1, THAP3, SCN4A, GP6, PRG4, PDCD2L, PTGES, UROD, NLGN4Y, OR51E2, HMBS, TK1, WNT9A, NAALADL1, ZNF470-DT, ITGB3, C8orf48, MCOLN2, PIERCE1, SLC25A18, POLR1D, NR1D1, CCDC152, SRY, SLC16A11, CD8B, RHAG, LDHA, P3H2, CFAP210, C8A, IRS2, PSMB8, CSF2RA, NOXO1, KRT17, PWP2, DDX3Y, RNF181, STC2, USP9Y, KDM5D, HBM, MSR1, TMSB4Y, COL9A3, ACTG2, SNCG, AHSP, BRME1, OVOL2, CD86, PDE6G, ITM2A, GSTM5, DEGS2, VGLL1, CLDN19, C12orf57, YPEL4, SLC7A3, MGMT, ROMO1, NUPR2, CYC1, BARX2, CHRNE, C16orf89, AVPR1B, EVA1C, PDSS1, RHD, FST, UTY, ZFY, ZMYND10, NKX6-3, C19orf38, GPAT2, SELENOW, BEST1, WNT11, VTCN1, FPR1, CLEC1B, FOXS1, HGF, NINJ2, CFAP57, STAP2, MX2, CTF1, CXCL1, INSYN2B, TCF21
Column: 42003_2025_8070_MOESM5_ESM.xlsx-3_4_Pancreas_46_XY_v_46_XX-Unnamed_1

Genes (128): GCFC2, ADGRG6, IZUMO2, ODAD2, GNPAT, CCNK, THBS4, CYB5B, NT5E, DENND2C, ANXA7, PPP3CA, ZFAND5, RYR3, SDR9C7, CXCL9, NEDD9, SGK1, SMARCA5, ADAMTSL3, NOMO3, CTPS1, NSMCE3, EHD3, PLK5, MRM1, NBPF1, SSR3, SLC25A48, XRCC4, HELLS, SPDYE4, FOXD1, KDM5C, DNAJC24, GPR142, TMEM182, VASH2, RPH3AL, GRHL1, CIART, HILPDA, PLEKHA6, SAC3D1, SEMA3E, SMCO2, PAK5, MTDH, PATE2, SPSB2, BRF1, VTI1B, SACK1E, ZNF649, NEK5, LRRC28, ULBP1, ZNF629, IAPP, SNORC, SLC15A1, EIF3B, PIGR, WASHC2C, MRLN, NKX6-2, C12orf76, ELAPOR2, TCL1A, GTF3C2, SCIN, TNPO2, SLAMF7, SLC30A8, KIAA0040, RASA3, LSS, ARAF, PLBD1, EIF2B5, NPR1, RIMS4, ZFAND2A, DDX3X, INSYN2A, GTPBP10, STAB1, RAB3IP, SOX4, CRACDL, TMEM259, GJB1, CYP4A11, ZNF721, HYAL3, FCHSD1, KIF6, FBN2, HACD2, INCENP, PDE4C, NVL, GDF9, HADH, MBOAT1, DPP10, TM6SF1, KDSR, RGPD1, SDCBP, SFN, CLDN22, GSDME, GLDN, TRIM17, ZFX, HIRA, TMEM215, APOBEC3C, CTDSPL2, C10orf88, UBTF, ATP6V0E2, SLFN12L, FREY1, GDF3, DOLPP1, DHRS11
Column: 42003_2025_8070_MOESM5_ESM.xlsx-3_5_Pancreas_46_XX_v_46_XY-Supplementary_data_3_5_Top_250_differentially_expressed_genes_pancreas_samples_46_XX_versus_46_XY_at_9wpc; 42003_2025_8070_MOESM5_ESM.xlsx-3_5_Pancreas_46_XX_v_46_XY-Unnamed_1

Genes (157): FAAP24, PLXNA4, ACSBG1, HLA-DRB5, TTC4, C4BPA, ALAS2, BOK, MIXL1, MVK, DOK2, ABHD12B, ADIPOR1, GAREM2, AIF1L, TSPAN33, GNG10, KATNAL1, HLA-C, PTGER4, TTC39A, RGS18, ALOX12, HERC6, ADRB2, ITPA, RANGRF, NBDY, MPL, BPI, LRG1, AP4M1, CYP4F12, H2BC4, PDRG1, RPAP1, P2RY2, ZFY, UTY, HS6ST2, EIF1AY, ZNF233, IL3RA, OSGIN1, SPHK2, PALM3, GGT1, H1-2, DDX3Y, ENHO, RAB40C, ACSS2, CMTM5, ST8SIA1, DENND1B, RDH12, H2AC11, LRRC8E, KLHDC7A, UCP2, DDR2, FCER1A, LRFN3, ZC3H12C, RHCE, RPS4Y1, PLBD1, LAD1, CD44, GSTM3, MON1A, SOSTDC1, SOCS1, ZNF699, SRY, CDKL1, PIP4K2A, PTGS1, STAG3, BRD9, GMPR, ZNF185, RORA, METTL25, SPESP1, USP9Y, ABCB4, GPATCH3, THEM5, FAS, CD99, HRAS, ABHD13, ZBTB6, SCG5, ATP6V0E2, TMLHE, CHST2, CENPM, NEK8, THEM6, SLC38A12, MAMSTR, ZNG1F, MAFB, KIF26A, ZC3H11C, F13A1, RGS16, MVD, DGKH, OSER1, ZFP57, CLGN, UBALD2, OXT, SHLD1, METTL18, RBP7, KDM5D, TBL1Y, TMSB4Y, SOD3, ZNF235, DES, GALNT14, PYCR3, LIAT1, HEY2, OSMR, SLC12A8, NOX4, SPTBN2, DHRSX, MBLAC1, SLC2A4, ACOT1, TUBB2A, RGS5, SLC18B1, OSBPL10, IGSF6, NLGN4Y, LRTOMT, SOWAHA, CBR1, SIX5, CHURC1, ZFP92, PLCH1, SLC66A1, MRPL14, PLPP4, TMEM126A, TP73, SP5, NMRAL1
Column: 42003_2025_8070_MOESM5_ESM.xlsx-3_6_Liver_46_XY_v_46_XX-Supplementary_data_3_6_Top_250_differentially_expressed_genes_liver_samples_46_XY_versus_46_XX

Genes (156): PLCH1, DENND1B, RPAP1, PLPP4, PYCR3, F13A1, OSBPL10, MBLAC1, CHURC1, LRFN3, SCG5, BRD9, LRG1, PLBD1, RBP7, CENPM, ZFP57, TMLHE, GAREM2, DDR2, ACOT1, HERC6, SLC12A8, ADIPOR1, H2AC11, RGS18, SOD3, IGSF6, ZNF235, KIF26A, CD99, NBDY, ST8SIA1, METTL18, ALAS2, P2RY2, ABCB4, TSPAN33, DES, AIF1L, MIXL1, DOK2, ZFP92, GSTM3, H1-2, SRY, TUBB2A, PDRG1, RANGRF, ZNF699, SP5, PLXNA4, KLHDC7A, HLA-C, CBR1, SPHK2, PTGS1, HS6ST2, ENHO, RDH12, RORA, PIP4K2A, SPTBN2, LAD1, ZNG1F, MVK, NLGN4Y, BOK, TP73, RPS4Y1, BPI, ADRB2, OSER1, LRTOMT, ITPA, NMRAL1, RGS5, ZBTB6, GGT1, UTY, OXT, KATNAL1, MON1A, SOCS1, CD44, HLA-DRB5, MAMSTR, GALNT14, TMEM126A, TTC39A, ABHD12B, ZNF185, ZNF233, UCP2, C4BPA, FCER1A, GMPR, SLC66A1, LRRC8E, TBL1Y, DHRSX, CDKL1, MPL, PALM3, OSGIN1, CYP4F12, ACSS2, CLGN, H2BC4, MRPL14, ALOX12, GPATCH3, FAS, NEK8, SPESP1, THEM5, HEY2, ABHD13, PTGER4, ACSBG1, SLC2A4, ZFY, DDX3Y, GNG10, SOWAHA, ATP6V0E2, RAB40C, TTC4, DGKH, SLC18B1, CMTM5, FAAP24, IL3RA, STAG3, SLC38A12, KDM5D, EIF1AY, SHLD1, SOSTDC1, USP9Y, ZC3H12C, SIX5, CHST2, NOX4, LIAT1, OSMR, RGS16, AP4M1, HRAS, MVD, UBALD2, METTL25, MAFB, THEM6, RHCE, TMSB4Y
Column: 42003_2025_8070_MOESM5_ESM.xlsx-3_6_Liver_46_XY_v_46_XX-Unnamed_1

Genes (140): BCKDK, LRRC40, NKX2-8, TRANK1, BAZ1B, MYRIP, KDM5C, CEP85, JAG1, TTLL10, CAMP, C5AR1, RING1, NR4A2, RBBP8, GINM1, CA12, SLC35E3, DGUOK, WRN, SKI, ECD, ABCA10, F3, ABLIM1, ATRAID, NKD2, CASP10, ANKFY1, KIF22, SLC39A6, SUCO, PNMA5, METTL24, FAIM2, RAB19, TBX18, HBEGF, SETD3, SPP1, WDR55, TBC1D17, SURF1, CBX2, R3HCC1L, SDC3, EPDR1, KCTD21, USP2, EIF1AX, ADAM28, VTN, NR4A1, DPH3, MTHFS, NOL10, ZZEF1, L2HGDH, MTLN, RFX5, SPOCK3, ST3GAL1, CHIA, DHX30, ZNF366, CMC4, ADA, IRAK2, PYGL, SMAD5, LCT, KCTD10, SAMHD1, OR2A7, TAPBP, MRPL52, LOC102724560, CGRRF1, PCP2, IL27, STEAP1B, PAM, LMNB1, HBG1, SLC22A16, USP44, CTBP1, ANXA13, B3GALT5, TMEM92, FAM20C, PIP5K1C, TTLL11, PCDHGB1, ATG7, PLAGL2, CCN1, B3GNT4, ZNF157, YTHDC1, ARL1, BIRC6, FGGY, ATP2C1, ZNF20, CCT6A, TJP3, PSMA3, TSPAN6, NEMP2, ABCC8, CD8A, TRIOBP, HVCN1, EGR3, FGF14, KDM6A, CXCL8, DTNB, ERVFRD-1, PCNP, DICER1, KLC1, FASTKD3, PDZD11, FGB, MMADHC, HJV, SLC25A37, PRR5, SLC22A31, MMP21, ARID5B, PAGE4, NVL, PCLO, PWP2, HTR2A, PSMB8, ELK1
Column: 42003_2025_8070_MOESM5_ESM.xlsx-3_7_Liver_46_XX_v_46_XY-Supplementary_data_3_7_Top_250_differentially_expressed_genes_liver_samples_46_XX_versus_46_XY

Genes (140): LMNB1, NEMP2, TRIOBP, SURF1, TJP3, SPP1, ATP2C1, PCP2, PRR5, MYRIP, CD8A, NKX2-8, R3HCC1L, FGF14, PNMA5, MTHFS, CMC4, SETD3, BAZ1B, C5AR1, SLC22A31, ANXA13, SMAD5, HVCN1, PCLO, ARID5B, CCT6A, ATRAID, ATG7, CCN1, HBG1, CHIA, FAIM2, SAMHD1, WDR55, IL27, ZZEF1, TBC1D17, ZNF366, DGUOK, YTHDC1, SLC39A6, ABCC8, PIP5K1C, LRRC40, CA12, KCTD10, DPH3, PSMA3, KDM6A, ST3GAL1, CAMP, ANKFY1, HJV, SLC22A16, EIF1AX, DICER1, EGR3, IRAK2, ARL1, FCGR2C, PWP2, MTLN, PCDHGB1, ECD, FGB, NKD2, RBBP8, RING1, ADAM28, CTBP1, FAM20C, PCNP, ELK1, NOL10, CASP10, KCTD21, PAGE4, DHX30, PDZD11, TMEM92, F3, FGGY, HBEGF, JAG1, ZNF20, WRN, ABCA10, VTN, RFX5, CGRRF1, PLAGL2, SDC3, SKI, NR4A2, TAPBP, CEP85, NR4A1, KDM5C, B3GALT5, EPDR1, TTLL11, DTNB, PSMB8, KLC1, MRPL52, BIRC6, USP2, TTLL10, MMADHC, USP44, TBX18, NVL, SUCO, L2HGDH, RAB19, ABLIM1, PAM, ZNF157, FASTKD3, PYGL, CXCL8, KIF22, METTL24, ERVFRD-1, CBX2, SPOCK3, STEAP1B, ADA, OR2A7, B3GNT4, MMP21, TSPAN6, LCT, GINM1, TRANK1, SLC35E3, SLC25A37, HTR2A, BCKDK
Column: 42003_2025_8070_MOESM5_ESM.xlsx-3_7_Liver_46_XX_v_46_XY-Unnamed_1

Genes (205): DDN, IER5L, CDC42EP1, FGR, NXPH2, OIT3, EFEMP2, MYO1E, CRB2, LTBP4, KLK6, FGF1, ABHD17A, RPS4Y1, MAMDC2, CPQ, CA10, THBD, GULP1, CDH13, NDRG1, DDX3Y, LRP11, COL4A4, SRY, LRRC55, NPHS1, TNC, KLK7, NOTCH4, CCNP, SNX8, ZFY, IRX5, WNT7B, NTNG1, PRSS8, CDH5, ILDR2, CNTN1, HLA-C, DEPTOR, PTGER4, BTBD16, POMZP3, ENG, SPESP1, SLC7A7, HLA-DRB1, PRELP, CRHBP, ACP3, LRRTM3, PARM1, DEMA1, MRGPRF, ANO3, NEURL3, UTY, KCNIP1, ADM, TMSB4Y, ESM1, BCAM, ATP12A, KCNH2, NFASC, RAB3A, PALS1, TNNI1, R3HDM4, DCN, TACR1, FRMD3, LHFPL6, NTN3, ADAMTS18, OLFML2A, ANXA1, NLGN4Y, MYO1C, SYT6, B3GALT2, EHD3, SRGAP2B, LGALS1, RERG, MCC, NR1D1, PROCR, SCNN1G, VWC2, RUSC1, MSLN, GRID2, ARL17A, THBS1, ARMH4, HSPB8, EIF1AY, GADD45A, HTRA1, LMX1B, PAMR1, FRMD1, CD99, GJA5, HLA-A, TM4SF18, ARHGAP28, SOST, DUSP9, ADH1C, DCAF12L2, CLDN16, PALLD, HLA-DRB5, KCNC4, RSU1, AQP1, HILPDA, SEMA3B, STK32B, CACNG5, SH3RF2, TBL1Y, PLA2R1, GP5, EFHD1, OGN, SLC5A12, SPN, AIF1, USP9Y, IL3RA, CR1, TLR1, VASN, CCDC85A, ARHGAP23, PLPP4, IGFBP5, LIMS2, RIPOR1, SYNPO, APLN, MAGI2, SEMA3G, SLC5A4, PTPRO, APLP1, SEMA3C, SLITRK6, CRTAC1, EGFL6, LIX1, PDZK1IP1, SULF1, FOXI1, ITGB3, PCDHB8, RAI2, CD40, TJP1, IL33, GSN, ENPEP, CAST, TGFBR3, ST6GALNAC2, MMP23B, LOX, ITGA3, TULP1, CLIC5, KDM5D, H2BC7, MME, PLCE1, TMEM255B, CLCNKB, ERAP1, LNX1, GRIN3B, NRIP2, PDLIM2, TSHZ3, ACAN, RASIP1, TMEM278, SFRP1, SPOCK2, CRYAB, PODXL, CD4, NPR1, AKT3, C4orf54, GSTM5, EPAS1, PCDH11Y, OLFML1, TMEFF2, CYP26B1, VEGFA
Column: 42003_2025_8070_MOESM5_ESM.xlsx-3_8_Kidney_46_XY_v_46_XX-Supplementary_data_3_8_Top_250_differentially_expressed_genes_kidney_samples_46_XY_versus_46_XX; 42003_2025_8070_MOESM5_ESM.xlsx-3_8_Kidney_46_XY_v_46_XX-Unnamed_1

Genes (174): ELANE, CAPN15, ZNF71, UBAC1, FAM13A, TTLL5, ZDHHC20, REN, APOC1, CPD, GSDME, SCLY, LXN, KDM8, AEBP2, PNPLA4, SRR, SERBP1, EXOC3L4, PET100, BAHD1, ANKDD1B, ZFX, PIK3R6, STXBP3, BCL2L12, RTF1, SLC46A3, MAP1LC3B, CBX2, CSH2, AADAC, RWDD2A, RYK, FMNL2, OFD1, RSPO4, DDX3X, FAM162B, ING4, CIMIP2B, BORCS6, PRODH, MRE11, OR7C1, DOP1B, DSTN, BBS1, FAAH, ATAD5, EIF3B, STEAP1, FXYD3, LONRF2, IPPK, TNFSF9, UBA6, ATP6V1H, GSTA1, ARTN, FBXL15, NOS2, DLX5, PLD1, TXLNG, DESI2, USH1C, SULT2A1, GRSF1, GABARAPL2, GMPPA, NDUFAF4, PATL2, CD59, SLITRK5, SLC6A5, SLC5A9, ARHGAP36, CDK2AP1, MGARP, HES2, CCNQ, TRIO, RPS4X, TAAR1, C1QTNF3, ZNF22, COMTD1, KLHL9, CSH1, STAR, CYP11A1, KLF1, ECI1, MMS22L, ALDH8A1, GLRA2, MYPOP, ENTPD3, ARSD, CPT1B, MAPK1IP1L, NUDT3, PRKAA2, PLCB3, ZNF572, PCMT1, SLC30A10, NR0B1, SLC25A37, B4GALT1, NGEF, ARL11, TLR4, TMIE, CST2, NAA25, SNRNP25, CCDC181, ARMCX3, NEFL, NAGPA, GGNBP2, ASPM, IFT172, TMEM223, PRPF40B, RGS20, CYP17A1, FADS6, ANKDD1A, SCARB1, DRD2, SYT15, TNNI3, NDE1, ZFP41, ZNF2, SLC1A2, LRRC37B, SIGLEC16, B3GALT1, IGFALS, UFD1, ACTR5, TAF7L, INCENP, TTC13, KDM6A, VMO1, ITGA8, INHA, TCF7, SCAF4, CHD7, DALRD3, PSMC6, GSK3B, HMGB2, PPA1, REPS2, CYP21A2, ZNF20, TSC22D1, XPNPEP2, RDH12, ACY3, SZT2, FATE1, PTPRH, COA8, SETD3, AMMECR1L, NEIL3
Column: 42003_2025_8070_MOESM5_ESM.xlsx-3_9_Kidney_46_XX_v_46_XY-Supplementary_data_3_9_Top_250_differentially_expressed_genes_kidney_samples_46_XX_versus_46_XY; 42003_2025_8070_MOESM5_ESM.xlsx-3_9_Kidney_46_XX_v_46_XY-Unnamed_1

Paper: PMC12032161 (part 5 of 5)
